Source: Rummagene, which extracts columns of genes from supplementary tables. Genes are given as human symbols even where the study used another organism, and not in the table's order.

Genes (7): PHB2 DDX1 PALS1 ITGAL PHB1 ACE2 SGTA
Column: mmc1.docx-0-Host_Protein
Caption: Supplementary material

Paper: PMC8245309
